Paper: PMC9886283 (part 142 of 238)
Gene lists read by software from the paper's tables and supplementary files (Rummagene). Names were converted to human gene symbols, whatever the organism studied; row order is not kept.

Column: Table1.XLSX-target_module_dn_symbol-Unnamed_98
Caption: Click here for additional data file
Genes (2420): AAAS AAGAB AAMDC AAR2 AARS1 ABCC3 ABCC6 ABCC8 ABCD1 ABCE1 ABCF3 ABHD17A ABHD3 ABHD8 ACACA ACAD8 ACAN ACAT1 ACBD3 ACBD4 ACHE ACKR3 ACKR4 ACLY ACOT9 ACOX2 ACP1 ACP3 ACP6 ACSBG1 ACSF2 ACSL3 ACSM3 ACSM5 ACSS3 ACTA2 ACTB ACTC1 ACTL6A ACTL6B ACTMAP ACTN1 ACTN3 ACTR1B ACTR3 ACVR2A ACVRL1 ADAM30 ADAMTSL2 ADARB2 ADCY3 ADCY7 ADCY8 ADD1 ADGRB3 ADGRE5 ADGRL1 ADH1C ADH5 ADI1 ADIPOR2 ADK ADO ADSL AEBP1 AGBL5 AGER AGFG1 AGGF1 AGO4 AGPAT4 AHSA1 AIMP1 AK2 AKAP3 AKAP5 AKAP7 AKIP1 AKR1A1 AKR1B10 AKR7A2 AKT1 AKT3 ALDH18A1 ALDH1L1 ALDH5A1 ALDH7A1 ALDH9A1 ALDOA ALG3 ALG5 ALKBH4 ALPK1 ALPK3 AMD1 AMIGO2 ANAPC1 ANAPC5 ANG ANGPTL2 ANKFY1 ANKH ANKMY1 ANKRD49 ANP32B ANXA4 ANXA7 AP1AR AP1G2 AP2A2 AP2M1 AP3S1 AP5Z1 APBB1 APEX1 APLNR APOBR APPBP2 APTX ARAF ARAP1 ARAP3 ARCN1 AREL1 ARFGAP3 ARFGEF1 ARFIP2 ARHGAP1 ARHGAP11A ARHGDIB ARHGEF11 ARHGEF3 ARHGEF5 ARHGEF7 ARHGEF9 ARID4A ARL2 ARL6IP1 ARL6IP4 ARL6IP5 ARMC1 ARMCX1 ARMCX4 ARMH3 ARNT ARNT2 ARPC3 ARPP19 ART3 ART4 ASAH1 ASB1 ASCC1 ASCC3 ASH1L ASPM ASPN ASPSCR1 ASS1 ASTN2 ATAD2B ATAD3A ATF5 ATF6 ATG2B ATG9A ATMIN ATN1 ATP11B ATP13A1 ATP1A1 ATP1B1 ATP1B3 ATP2B2 ATP2B3 ATP5F1E ATP5IF1 ATP5MC2 ATP5MF ATP5MG ATP5MJ ATP6V0B ATP6V0D1 ATP6V0E1 ATP6V0E2 ATP6V1B2 ATP6V1D ATP6V1E1 ATP6V1F ATP6V1G1 ATP7A ATPAF2 ATR ATRNL1 ATXN2 AUH AUNIP AURKA AURKB AUTS2 AVEN AVPR1A AXIN1 AXL AZIN1 B4GALT3 B4GALT4 B4GAT1 B9D1 BABAM1 BANF1 BAP1 BARD1 BAZ1A BAZ1B BBS9 BBX BCAS2 BCL2L14 BCL7A BCL7B BCLAF1 BDH1 BDH2 BEAN1 BECN1 BEND5 BEST1 BET1 BEX4 BFSP1 BGN BHMT2 BICD1 BICRAL BID BIRC5 BLCAP BLM BLMH BLTP2 BLVRA BLZF1 BMAL1 BMI1 BMP5 BMP7 BMX BNIP3L BOP1 BRD3 BRIX1 BRPF1 BRSK2 BSDC1 BST2 BTBD3 BTD BTN2A2 BUB1 BUB1B BUB3 BUD23 BYSL BZW1 C10orf88 C11orf24 C11orf58 C1QA C1QBP C2orf68 C4BPA C5 C5AR1 C5orf15 C8orf33 C9orf78 CA10 CA11 CA2 CA4 CAAP1 CAB39 CABP1 CACNB2 CACNB3 CADM3 CALB2 CALCOCO1 CALCOCO2 CALCRL CALD1 CALHM2 CALML3 CALR CAMK2B CAMK2N1 CAMKV CAMSAP2 CAPN2 CAPN7 CAPRIN1 CARD10 CARF CARM1 CARS1 CASC3 CASD1 CASP3 CASP5 CASP9 CASS4 CAST CAT CBFA2T3 CBX4 CBX8 CCDC121 CCDC177 CCDC181 CCDC28B CCDC59 CCDC85B CCDC88A CCDC9 CCDC91 CCDC92 CCK CCL8 CCNB1 CCNB2 CCNC CCND1 CCNF CCNG1 CCNT2 CCT3 CCT4 CCT6A CCT7 CD151 CD164 CD1D CD200 CD209 CD3E CD44 CD55 CD59 CD79B CD81 CD84 CD86 CDC123 CDC20 CDC25A CDC25B CDC42 CDCA3 CDCA8 CDH13 CDIP1 CDIPT CDK1 CDK14 CDK18 CDK2AP1 CDK4 CDK7 CDKAL1 CDKN1B CDKN3 CDT1 CEBPB CELF2 CELSR1 CELSR2 CENPA CENPF CENPM CENPN CEP112 CEP131 CEP43 CEP68 CEP70 CEP72 CEP85 CERT1 CETN3 CFAP45 CFAP46 CGREF1 CHAF1A CHD4 CHD5 CHERP CHI3L1 CHML CHMP1B CHMP4A CHMP6 CHORDC1 CHP2 CHPF CHPT1 CHRDL1 CHTOP CHUK CIB1 CIRBP CIZ1 CKAP4 CKAP5 CKS2 CLDN1 CLDN7 CLDND1 CLEC10A CLEC16A CLEC1A CLEC2D CLEC4A CLEC5A CLIC1 CLIC4 CLN5 CLPB CLPTM1 CLSTN1 CLSTN3 CLTB CLTC CLU CLUL1 CMC2 CMPK1 CNDP2 CNGA1 CNKSR1 CNKSR2 CNNM3 CNOT2 CNOT7 CNR2 CNTRL COA1 COASY COG2 COG4 COG5 COG7 COL13A1 COL4A1 COL4A5 COL6A1 COL8A2 COLGALT1 COLQ COMMD8 COPB2 COPE COPS3 COPS8 COPZ1 COPZ2 COQ10B COQ2 COQ4 CORO1A COTL1 COX10 COX11 COX5A COX7C COX8A CPE CPLANE1 CPM CPNE3 CPNE6 CPT2 CPTP CRABP2 CREB3 CREM CRHBP CRK CRLF3 CROCC CRYM CRYZ CSE1L CSK CSNK1G1 CSNK1G2 CSNK2A1 CSRNP2 CSRNP3 CSTPP1 CTAGE9 CTDNEP1 CTNNB1 CTNND1 CTNS CTPS1 CTR9 CTRL CTSA CTSD CUEDC2 CUL3 CUL4A CUL9 CUTA CUTC CUX2 CWC25 CX3CR1 CXCR3 CYB561D2 CYB5B CYBA CYC1 CYFIP1 CYP1B1 CYP2E1 CYP2J2 CYP46A1 CYP7B1 CYTH1 CYTH4 CZIB DAAM1 DAB2 DAG1 DAGLA DAP DAPK2 DARS2 DBF4 DBF4B DCAF1 DCAF8 DCHS1 DCK DCPS DCTD DCTN1 DCTPP1 DCX DCXR DDB1 DDR1 DDX10 DDX17 DDX24 DDX39A DDX43 DDX46 DDX49 DECR1 DECR2 DEK DENND1B DENND6B DENR DEPP1 DESI2 DEXI DGCR2 DGKA DGKQ DHCR7 DHRS3 DHRS7 DHX15 DHX30 DHX58 DIPK1A DIS3 DLD DLGAP1 DLGAP5 DLX5 DMPK DNAAF2 DNAH6 DNAI4 DNAI7 DNAJA1 DNAJA3 DNAJB1 DNAJB12 DNAJB14 DNAJC17 DNAJC2 DNAJC28 DNAJC9 DNASE1 DNMT1 DNTTIP2 DOK3 DOP1B DPH2 DPYSL2 DRAP1 DRC11 DRC4 DRC8 DSCC1 DTX2 DTYMK DUSP11 DUSP14 DUSP3 DUSP4 DUSP8 DVL1 DYM DYNC1H1 DYRK4 E2F3 E4F1 EBP ECD ECH1 ECHS1 ECI2 ECPAS EDEM1 EDF1 EDN1 EDNRA EED EEF1D EEIG1 EFCAB11 EFS EGLN3 EGR2 EHD3 EHHADH EIF1 EIF1AX EIF2S2 EIF2S3 EIF3F EIF3G EIF3H EIF3K EIF4A1 EIF4A3 EIF4EBP1 EIF4EBP2 EIF5 ELAC2 ELAVL1 ELF1 ELF2 ELF5 ELMO2 ELOVL1 ELOVL5 ELOVL6 EMC6 EMC7 EMCN EMD EMILIN1 EMP2 ENDOD1 ENDOG ENOPH1 ENOSF1 ENPP1 ENPP4 ENTPD7 ENTR1 ENTREP2 ENTREP3 EPB41L2 EPHA5 EPHB3 EPN3 EPPK1 EPRS1 EPS15 EPS15L1 ERAP1 ERCC1 ERCC3 ERCC5 ERGIC2 ERH ERICH1 ERLIN2 ERMP1 ERN1 ERO1B ERP29 ESD ESPL1 ESYT1 ETFB ETFDH ETV3 EXOSC4 EXOSC7 EXOSC9 EXT1 EXTL3 EZH1 EZH2 F12 FABP3 FADD FADS2 FAHD2A FAM114A1 FAM174C FAM216A FAM32A FAM3A FAM53C FAN1 FANCA FANCG FANCI FAR2 FASTK FAU FBL FBLN2 FBN1 FBN2 FBXL18 FBXL7 FBXO42 FCER1A FCGR2C FCGR3B FDFT1 FDPS FEM1B FEN1 FERMT1 FGD2 FGFR2 FHOD3 FICD FIG4 FILIP1L FJX1 FKBP10 FKBP15 FKBP3 FKBP8 FKRP FKTN FLCN FLOT2 FLT1 FMO4 FMOD FNTA FOCAD FOXD2 FOXJ2 FOXN1 FOXO4 FOXP3 FOXRED2 FRAT1 FRAT2 FRK FRY FSTL1 FSTL3 FTL FTSJ1 FUS FUT1 FXR2 FXYD5 FYCO1 FZD1 FZD4 FZD5 FZD9 FZR1 G3BP1 G6PD GAB1 GAB2 GABPB1 GABRA4 GABRB1 GABRD GABRG2 GADD45A GAL3ST4 GALNT12 GAMT GAR1 GASK1B GCA GCAT GCC1 GDF10 GDF15 GDI2 GEMIN4 GEMIN6 GFPT1 GFUS GGNBP2 GIGYF2 GIN1 GINS2 GIT1 GJA1 GJA5 GJC2 GLB1 GLB1L2 GLE1 GLI1 GLRX3 GLS GLS2 GMFB GMFG GMPPA GNAI2 GNAS GNB5 GNE GNG12 GNLY GNPDA1 GNRH1 GOLGA3 GOLGA8H GOLGB1 GOLPH3L GOLT1B GON4L GPATCH3 GPC1 GPC5 GPN3 GPR137 GPR22 GPR37 GPR37L1 GPR39 GPR63 GPRASP1 GPRASP3 GPRC5A GRAMD1C GRAP GRB10 GRB14 GREB1L GREM1 GRHL2 GRIK1 GRIN1 GRK4 GRM1 GRPEL1 GRSF1 GSPT1 GSTM3 GSTO1 GSTP1 GSTZ1 GTF2A2 GTF2E2 GTF2H1 GTF2H5 GTF3C2 GTF3C3 GTPBP1 GTPBP4 GTPBP8 GTSE1 GZMK H1-2 H1-3 H2BC11 H2BC12 H2BC21 HACD3 HAPLN1 HAPLN2 HARS1 HAT1 HAUS5 HAX1 HBP1 HDAC1 HDAC2 HDAC4 HDAC9 HDC HDGFL3 HEXB HIC1 HIC2 HIF1A HIGD1A HIGD2A HIP1R HK1 HLTF HMBS HMG20B HMGA2 HMGB2 HMMR HNRNPA3 HNRNPD HNRNPDL HNRNPF HNRNPH3 HNRNPR HOXC13 HOXC8 HPGDS HPS1 HPSE2 HR HRAS HRH1 HSD17B10 HSD17B4 HSF2 HSP90AA1 HSPA1L HSPA8 HSPB1 HSPB3 HSPBP1 HTATSF1 HTN3 HTR1E HYAL1 HYI IARS2 ICAM3 ICAM5 ICE1 ICMT IDH1 IDI1 IDUA IFI6 IFIH1 IFIT5 IFITM2 IFRD2 IFT140 IFT38 IFT52 IFT74 IGF2BP2 IGFBP4 IGSF9B IK IL10 IL17RA IL18RAP IL1B IL24 IL36R IL36RN IL4R IL6 ILF2 IMP3 IMP4 IMPDH1 IMPDH2 INA INF2 ING4 INHBB INO80B INPP1 INPP5E INPPL1 INTS11 INTS15 INTS6 IPO5 IRAK1 IRAK3 IRAK4 IST1 ITGA5 ITGAE ITGB1 ITGB5 ITM2B ITM2C ITPR3 JADE1 JAK3 JHY JMJD6 JPH2 JPT1 KALRN KANK2 KARS1 KAT2A KAT8 KATNB1 KBTBD11 KBTBD2 KCNA5 KCNC4 KCND2 KCNH6 KCNJ2 KCNJ8 KCNJ9 KCNK15 KCNMB2 KCNMB4 KCNQ2 KCTD13 KCTD15 KCTD2 KCTD3 KCTD9 KDELR2 KDM2A KDM4C KDM6B KDM7A KEAP1 KHDC4 KHDRBS1 KHK KIF16B KIF18B KIF1A KIF20B KIF23 KLF2 KLF4 KLF5 KLF7 KLF8 KLHL25 KLHL29 KLHL3 KLK1 KLK6 KNL1 KPNA2 KPNB1 KRT10 KRT23 KRT32 KRT37 L3MBTL1 LAD1 LAGE3 LAMB4 LAMC1 LANCL2 LAPTM5 LARP1 LARP4 LARS2 LASP1 LAX1 LBP LBR LDAF1 LDAH LDB1 LDB2 LDHB LETMD1 LGALS1 LGI1 LGR4 LGR5 LIG1 LILRB2 LILRB3 LIMD2 LIN37 LLGL2 LMNB2 LMOD1 LONP1 LONRF3 LOX LPAR3 LRBA LRIG2 LRP10 LRP6 LRP8 LRPAP1 LRRC1 LRRC20 LRRC32 LRRC40 LRRC41 LRRC49 LRRC59 LRRK1 LSAMP LSM3 LSM4 LSM5 LSM8 LTA4H LTBP3 LUC7L2 LUZP1 LY6E LY6G6C LYPLA1 MACF1 MACO1 MACROH2A2 MAD2L1 MAD2L1BP MAGED1 MAK16 MAN1A1 MAN2B1 MAP1S MAP2K3 MAP2K7 MAP3K13 MAP3K4 MAP4K4 MAP4K5 MAP7D3 MAPK11 MAPK8IP2 MAPK8IP3 MAPKBP1 MAPRE3 MARCKS MAT2A MATN1 MAU2 MAZ MBD2 MBTD1 MC4R MCF2L MCL1 MCM10 MCM2 MCM5 MCTS1 MCUB MCUR1 MDH1 MDN1 ME1 ME3 MEAF6 MECR MED15 MED16 MED20 MED9 MEF2D MEIS2 MERTK MEST METAP1 METTL13 METTL25B MEX3D MGAT4C MICA MICALL1 MID2 MIF MIS18A MKI67 MKKS MKNK1 MKRN1 MKRN2 MLC1 MLEC MLF1 MLPH MLST8 MMACHC MME MMP24 MMP28 MMP3 MMUT MNAT1 MOCS1 MON1B MON2 MORC4 MORF4L1 MPHOSPH8 MPP1 MPST MR1 MRFAP1L1 MRGBP MRM3 MRPL12 MRPL16 MRPL19 MRPL23 MRPL24 MRPL42 MRPL46 MRPL58 MRPS12 MRPS14 MRPS22 MRPS33 MRPS34 MRPS35 MRPS7 MRTFB MRTO4 MSANTD2 MSRB1 MSRB2 MST1R MSX1 MT2A MTCL1 MTERF3 MTFR1 MTHFD1 MTHFD2 MTHFS MTMR3 MTMR4 MTMR6 MTRF1 MTSS1 MTSS2 MUC5B MUL1 MYBBP1A MYBPC1 MYBPC3 MYBPH MYCBP MYCN MYDGF MYG1 MYL12A MYL6B MYO10 MYO15B MYO1C MYO1F MYO6 MYO9B MYOZ1 N4BP1 N4BP2L1 NAA40 NABP2 NAGA NAPA NASP NAT10 NAV3 NBEAL2 NCAPG NCAPH2 NCBP1 NCBP3 NCLN NCOA2 NCOA3 NCS1 NDC1 NDFIP1 NDNF NDOR1 NDST3 NDUFA1 NDUFA10 NDUFA9 NDUFAB1 NDUFAF4 NDUFB1 NDUFB11 NDUFB2 NDUFC1 NECAP2 NECTIN1 NEIL3 NEK2 NELFA NENF NET1 NEU3 NEUROD6 NFIL3 NFKB1 NFKBIE NFYC NGDN NGFR NHP2 NID1 NIPA2 NIPAL3 NIPBL NIPSNAP1 NISCH NIT2 NKTR NLGN3 NME4 NME5 NMI NMNAT2 NMT1 NOAZFP NOL9 NOLC1 NONO NOP14 NOP16 NOP53 NOP56 NOSIP NPC1 NPDC1 NPEPPS NPIPB3 NPLOC4 NPM1 NPM3 NPTX2 NPY NR0B2 NR1D2 NR2E1 NR2F6 NR5A2 NRAS NRDC NRDE2 NRF1 NRG1 NRIP1 NRP2 NRSN2 NSD1 NSD2 NSL1 NSMAF NSMF NT5DC2 NTHL1 NTRK2 NUBP2 NUDCD3 NUDT1 NUDT13 NUDT2 NUDT9 NUP155 NUP188 NUP62 NUP85 NUP93 NVL NXF3 OARD1 OAS2 OAT OGG1 OLA1 OLFML2B OLFML3 OLR1 OR10H3 OR12D2 ORAI2 ORAI3 ORC1 ORC3 OSBPL11 OSBPL8 OSBPL9 OSGEPL1 OSGIN1 OSR2 OTUD3 OTUD4 OTULINL OXA1L OXSR1 OXTR P3H2 P4HB PA2G4 PACC1 PACRG PACSIN2 PAFAH1B1 PAFAH1B3 PAICS PAK5 PAPSS2 PARD6A PARN PARPBP PARVB PATZ1 PAXIP1 PBK PBX3 PCBP2 PCCB PCDH1 PCDHB12 PCDHB6 PCDHGA3 PCF11 PCID2 PCM1 PCMT1 PCNA PCNP PCSK2 PDCD6IP PDE2A PDE5A PDE9A PDGFA PDGFRB PDIA2 PDLIM7 PDPR PDZD7 PDZD8 PDZK1IP1 PEA15 PEBP1 PELP1 PEMT PERP PEX10 PEX5L PEX6 PFAS PFDN2 PFKFB2 PFKM PFKP PFN1 PGAM1 PGD PGLS PGLYRP4 PGM1 PGM5 PGP PGRMC1 PHB1 PHB2 PHF20 PHF24 PHGDH PHIP PHKG2 PHTF2 PIGF PIGL PIGT PIK3C2B PIK3CA PIK3R3 PIK3R4 PIM2 PIN4 PINK1 PIP5K1A PIP5K1B PISD PITRM1 PKIA PKN1 PLA2G15 PLA2G2A PLA2G4A PLA2G5 PLA2R1 PLBD1 PLCB1 PLCG1 PLCG2 PLCH1 PLCH2 PLCXD1 PLEK PLEKHA1 PLEKHA4 PLEKHA5 PLEKHF1 PLEKHG6 PLEKHH3 PLEKHM1 PLEKHO2 PLIN1 PLIN2 PLIN3 PLK3 PLK4 PLOD2 PLPP3 PLPPR2 PLSCR4 PLTP PLXNA1 PLXNB3 PLXND1 PMAIP1 PMM2 PMP2 PMS1 PMVK PNISR PNKP PNMA1 PNMA2 PNO1 PNP PNPLA4 POLA1 POLA2 POLD2 POLD3 POLDIP2 POLDIP3 POLE3 POLR2A POLR2B POLR2F POLR2I POLR2K POLR2L POMGNT1 POMT1 PON2 POP1 POP4 POP5 POP7 POPDC2 PPA1 PPA2 PPCS PPFIA2 PPIA PPIE PPIF PPIH PPIL2 PPIP5K1 PPIP5K2 PPM1E PPM1H PPP1CA PPP1R10 PPP1R14B PPP1R15A PPP1R8 PPP1R9A PPP2CB PPP2R3C PPP2R5A PPP2R5B PPP2R5E PPP4R1 PPRC1 PPT1 PPWD1 PQBP1 PRC1 PRCP PRDM13 PRDM2 PRDX1 PRDX3 PREB PRELID3B PRKAA2 PRKAB2 PRKAR2A PRKCZ PRKDC PRKG1 PRMT1 PRMT5 PRMT7 PRPF38B PRPF39 PRPF4 PRPH2 PRPS1 PRPS2 PRR36 PRR5 PRR7 PRRC2B PRSS16 PRSS23 PRUNE1 PRUNE2 PRX PSAP PSIP1 PSMA3 PSMA4 PSMA7 PSMB4 PSMB5 PSMB6 PSMB7 PSMB8 PSMC2 PSMC4 PSMD12 PSMD13 PSMD14 PSMD2 PSMD3 PSMD8 PSMD9 PSME3 PSMF1 PSMG1 PSMG2 PTCD2 PTCH2 PTDSS1 PTGES3 PTGS1 PTK2 PTMA PTP4A2 PTPA PTPN1 PTPN11 PTPN12 PTPN2 PTPN21 PTPN4 PTPRA PTPRF PTPRU PTS PTTG1 PUF60 PUS7L PVR PWP1 PXDN PXMP2 PYCARD PYGO1 R3HCC1L R3HDM1 RAB11A RAB22A RAB26 RAB29 RAB31 RAB35 RAB3A RAB4A RAB5A RAB9A RACGAP1 RAD23B RAD54B RAD54L RAE1 RAI14 RALA RALB RALGAPB RAN RANBP3 RAPGEF4 RAPSN RASA3 RASGRP3 RASL11B RASL12 RBBP4 RBM15 RBM15B RBM23 RBM26 RBM3 RBM34 RBM41 RBM42 RBMS3 RBPMS RCBTB1 RCC1 RCOR1 RDH5 REEP4 REEP5 RELB REPIN1 RER1 REST RETREG3 REV3L RFC2 RFC4 RFK RFNG RGCC RGS16 RGS19 RGS3 RHBDL1 RHBG RHCE RHEB RIC3 RIDA RIMBP2 RITA1 RMDN3 RMND1 RNASEH2A RNF114 RNF122 RNF123 RNF130 RNF24 RNF4 RNF5 RNFT2 RNGTT RNMT RNPEPL1 RNPS1 RPA1 RPA3 RPAP3 RPH3AL RPIA RPL12 RPL18 RPL23A RPL24 RPL26 RPL26L1 RPL27 RPL31 RPL32 RPL35 RPL35A RPL36AL RPL37 RPL37A RPL38 RPL5 RPL6 RPLP0 RPLP2 RPN1 RPP14 RPP30 RPP38 RPS13 RPS14 RPS19 RPS2 RPS20 RPS21 RPS24 RPS27 RPS27A RPS27L RPS29 RPS3A RPS4X RPS4Y1 RPS6KA4 RPS6KA5 RPS6KA6 RPSA RRAD RRAGA RRAGC RRM1 RRN3 RRS1 RSAD1 RTCB RTF2 RTN2 RTP4 RTRAF RUSC2 RUSF1 RUVBL1 RUVBL2 RWDD1 RWDD2B RYR1 S100A10 S100A2 S100A5 S100A6 S100B SACM1L SACS SAFB SAMD4B SAMD9 SAMHD1 SAP18 SAP30 SARAF SARDH SATB2 SAYSD1 SCAF8 SCAMP5 SCAND1 SCARA3 SCARB1 SCARF1 SCCPDH SCGB1D2 SCMH1 SCML2 SCN8A SCNN1D SCPEP1 SCRIB SCRN3 SDF2L1 SDHAF3 SDHC SDR39U1 SEC11A SEC13 SEC14L5 SEC16A SEC22A SEC23IP SEC24A SEC24B SEC61A1 SEC61B SEC61G SEC62 SECISBP2L SEMA4A SEMA6A SENP3 SEPHS1 SERPINB13 SERPINB6 SERPINE2 SERPINF1 SERTAD2 SET SETD5 SF3A1 SF3A3 SF3B3 SFMBT1 SFPQ SFXN1 SFXN3 SGCB SGCE SGF29 SH3BP4 SH3GL3 SH3GLB2 SHB SHISAL1 SHLD2 SHOC2 SIGIRR SIGMAR1 SIM1 SIPA1L1 SIRPA SIRT4 SIT1 SIVA1 SIX1 SKIC8 SKP1 SLC14A2 SLC15A2 SLC16A2 SLC16A4 SLC16A5 SLC17A6 SLC19A2 SLC1A2 SLC1A4 SLC25A23 SLC25A36 SLC25A4 SLC25A5 SLC25A6 SLC26A2 SLC26A4 SLC26A6 SLC27A3 SLC27A5 SLC27A6 SLC29A2 SLC2A4RG SLC2A8 SLC30A9 SLC31A2 SLC35A1 SLC35A2 SLC35C1 SLC35F6 SLC37A4 SLC38A1 SLC39A8 SLC3A2 SLC49A3 SLC4A1AP SLC4A3 SLC52A1 SLC67A2 SLC6A12 SLC6A8 SLC7A1 SLC7A10 SLC7A4 SLC7A8 SLC8A1 SLC8A2 SLC9A2 SLC9A7 SLC9A8 SLCO1A2 SLCO3A1 SLIRP SLIT1 SMAGP SMAP1 SMARCA1 SMARCA4 SMARCD2 SMARCD3 SMARCE1 SMC4 SMG5 SMURF2 SNPH SNRNP200 SNRNP40 SNRNP70 SNRPA SNRPA1 SNRPB2 SNRPC SNRPD1 SNRPD3 SNRPE SNRPF SNRPG SNX17 SNX5 SNX6 SNX7 SOAT1 SOCS1 SOCS7 SOD3 SON SOX12 SOX4 SOX5 SP4 SPACA9 SPATA2 SPC25 SPCS1 SPG21 SPINT1 SPINT2 SPOCK3 SPON2 SPRR1A SPSB1 SPTAN1 SPTB SPTBN5 SPTLC2 SRD5A1 SREK1IP1 SRM SRP54 SRP72 SRP9 SRPRB SRPX SRSF1 SRSF3 SRSF7 SS18L2 SSBP1 SSNA1 SSPN SSR1 SSRP1 ST13 ST14 ST6GALNAC4 ST8SIA3 STAB1 STAG2 STAMBP STARD3 STARD7 STEAP3 STEEP1 STK39 STK4 STMN1 STMN3 STOM STUB1 STX10 STXBP2 STXBP5L STYK1 SUGCT SULF1 SUMO3 SUOX SUPT16H SUPV3L1 SUV39H1 SUV39H2 SUZ12 SYNC SYNCRIP SYNDIG1 SYNE1 SYNGR1 SYNPO SYPL1 TAB2 TACC3 TADA3 TAF1 TAF10 TAF1A TAF2 TAF5L TAF7 TALDO1 TANC2 TAS2R16 TASL TBC1D31 TBC1D5 TBCA TBKBP1 TBP TBPL1 TBX21 TBX5 TBXA2R TCAF1 TCEA2 TCEAL2 TCEAL4 TCERG1 TCF25 TCF7L1 TCN1 TCP1 TCTN3 TDG TDP1 TDRKH TEAD3 TECR TEF TEFM TELO2 TENT4A TESK1 TEX264 TFAP2A TFPI2 TFR2 TGFB3 TGM3 THADA THEM6 THG1L THUMPD1 THYN1 TIMM13 TIMM23 TIMM8A TIMM9 TIMP2 TJP1 TJP3 TK1 TKT TLE4 TLR3 TM6SF1 TMBIM6 TMCC1 TMCO1 TMED10 TMED2 TMED3 TMEFF1 TMEM106B TMEM106C TMEM109 TMEM11 TMEM126B TMEM127 TMEM140 TMEM151B TMEM168 TMEM184B TMEM187 TMEM242 TMEM267 TMEM268 TMEM33 TMEM40 TMEM45A TMEM50A TMEM59 TMEM59L TMEM80 TMEM97 TMPO TMPRSS3 TMX1 TMX2 TNFAIP1 TNFAIP2 TNFRSF10D TNFRSF11A TNFRSF21 TNFSF13 TNFSF8 TNIP1 TNMD TNNI3 TNNT2 TOMM20 TOMM70 TOP2A TOP2B TOR1AIP1 TP53 TP53AIP1 TP53BP1 TP53BP2 TP53I11 TP63 TP73 TPCN1 TPD52L1 TPI1 TPM1 TPMT TPP1 TRA2B TRADD TRAF3IP3 TRAFD1 TRAK2 TRAM2 TRANK1 TRAP1 TRAPPC3 TREM2 TRIB3 TRIM13 TRIM2 TRIM24 TRIM28 TRIM3 TRIM31 TRIM44 TRIP10 TRIP6 TRMT13 TRMT61A TRMT61B TRMU TROAP TRPC6 TSC22D1 TSC22D2 TSEN2 TSKS TSKU TSLIG2 TSNAX TSPAN14 TSPAN2 TSPAN3 TSPAN32 TSPAN4 TTC13 TTC22 TTC23 TTC38 TTN TTPAL TUBA1A TUBB6 TUFM TULP3 TWF2 TXN TXNL4A TXNRD1 TXNRD2 TXNRD3 TYMS U2AF2 UAP1 UBA2 UBAP2 UBE2A UBE2C UBE2D3 UBE2D4 UBE2I UBE2L3 UBE2M UBE2S UBE2V2 UBE2Z UBL4A UBN1 UBP1 UBR2 UBXN6 UBXN7 UCHL3 UGCG UGDH UMPS UNC13A UNC13B UNC5B UNC5C UPB1 UPF2 UPF3A UPF3B UQCRC1 URB2 USF2 USP2 USP21 USP22 USP27X USP33 USP36 USP8 UTP18 UTP20 UXT VANGL1 VAPA VARS1 VASP VAT1 VCAM1 VCAN VDAC1 VDAC3 VEGFA VHL VIP VNN1 VPS26C VPS28 VPS52 VRK1 VTI1B WARS1 WBP11 WBP4 WDR55 WDR76 WDR82 WDTC1 WIPF2 WIPI1 WIPI2 WNT11 WNT4 WNT5B WRAP53 XBP1 XDH XPNPEP3 XPO6 XRCC1 XRCC5 XRCC6 XYLT2 YARS1 YBX1 YBX3 YIPF5 YKT6 YLPM1 YME1L1 YPEL5 YTHDF2 ZBP1 ZBTB1 ZBTB3 ZBTB39 ZC3H11A ZC3H15 ZC3H3 ZCCHC2 ZCCHC8 ZDHHC14 ZDHHC24 ZDHHC6 ZER1 ZFAND1 ZFPL1 ZKSCAN3 ZKSCAN5 ZKSCAN7 ZMAT4 ZMPSTE24 ZNF106 ZNF112 ZNF12 ZNF135 ZNF142 ZNF154 ZNF180 ZNF185 ZNF189 ZNF202 ZNF212 ZNF225 ZNF226 ZNF234 ZNF248 ZNF253 ZNF264 ZNF273 ZNF282 ZNF34 ZNF391 ZNF426 ZNF428 ZNF44 ZNF440 ZNF446 ZNF451 ZNF467 ZNF484 ZNF557 ZNF609 ZNF623 ZNF638 ZNF669 ZNF672 ZNF688 ZNF711 ZNF74 ZNF768 ZNHIT3 ZNRD2 ZSCAN5A ZSCAN9 ZWINT
